Gene lists read by software from the paper's tables and supplementary files (Rummagene). Names were converted to human gene symbols, whatever the organism studied; row order is not kept.

Genes (6): BRAF, ERBB2, FGFR2, IDH1, KRAS, RET
Column: main.nxml-Table_2-Gene

Paper: PMC11910789
